Paper: PMC9221278
Source: Rummagene, which extracts columns of genes from supplementary tables. Genes are given as human symbols even where the study used another organism, and not in the table's order.

Column: cancers-14-02884.nxml--Cytokines
Caption: Cytokines that mediate cross-talk among HNSCCs and immune suppressive stromal cells are summarized in **Table 4**  Cytokines mediating cross-talks among HNSCCs and immune-suppressive stromal cellsIL-6TGF-β1CXCL12/SDF-1IL-1βVEGFIL-1αIL-10FAPIL-33HGFCCL7IL-17IL-23TNF-αCXCL10CXCL14
Genes (9): CCL7, CXCL10, CXCL14, FAP, HGF, IL10, IL17A, IL6, VEGFA
